Paper: PMC6946137
Source: Rummagene, which extracts columns of genes from supplementary tables. Genes are given as human symbols even where the study used another organism, and not in the table's order.

Column: pone.0227030.s008.xlsx-Both_Conditions-Unnamed_1
Caption: targets (S2 Table), P (-)(1365 targets) (S3 Table) and in both conditions (3344 targets) (**S4 Table**)  Regulatory network of miR-targets detected in vesicles of infected (EV(+)) and uninfected (EV(-)) U937 cells.(XLSX)  Click here for additional data file
Genes (1833): A4GNT, AAK1, AARS1, ABCD2, ABCG8, ABHD10, ABHD13, ABI2, ABL2, ACAN, ACBD5, ACER3, ACLY, ACOX1, ACTC1, ACTR3, ACVR1B, ACVR1C, ACVR2A, ACVR2B, ACVRL1, ADAM10, ADAM11, ADAM19, ADAM23, ADAMTS5, ADAMTS9, ADAMTSL1, ADAMTSL3, ADAT2, ADCY3, ADGRA2, ADGRB3, ADGRE5, ADGRG2, ADM, ADNP, ADO, ADRB1, AFF1, AFF3, AFF4, AGGF1, AGMAT, AGO1, AGO2, AGO3, AGO4, AHCYL1, AIDA, AIF1L, AIFM1, AIFM2, AJAP1, AK2, AKAP10, AKIRIN1, AKT3, ALDH5A1, ALG9, ALKAL2, ALPK3, ALX1, ALX4, AMMECR1, AMMECR1L, AMOT, ANGEL2, ANGPTL2, ANK3, ANKHD1-EIF4EBP3, ANKIB1, ANKRD13A, ANKRD13C, ANKRD33B, ANKRD44, ANKRD46, ANKRD52, ANO4, ANO8, ANP32E, AP1AR, AP1G1, AP1S1, AP3M1, AP5M1, APBB2, APPL1, AQP2, ARF1, ARFGEF1, ARFGEF2, ARHGAP24, ARHGAP26, ARHGAP27, ARHGAP29, ARHGAP9, ARHGEF10, ARHGEF12, ARHGEF17, ARHGEF26, ARID1B, ARID5B, ARK2N, ARL5B, ARMC1, ARMC10, ARMC5, ARMCX1, ARPC2, ARPC5, ARPP19, ARRB1, ARRDC3, ARRDC4, ASB14, ASB6, ASB7, ASCL1, ASF1A, ASPH, ASPN, ASTN1, ASXL2, ATG14, ATL3, ATMIN, ATOH1, ATOSA, ATP11A, ATP2A2, ATP2B2, ATP2B4, ATP6V1B2, ATP7A, ATP8A1, ATP8B1, ATRX, ATXN1, ATXN1L, ATXN3, ATXN7, AURKA, AXL, AZIN1, B3GALT2, B4GALT5, BACH1, BAG5, BAHD1, BAK1, BATF3, BAZ2A, BAZ2B, BCAS3, BCAT2, BCL11B, BCL2, BCL2L11, BCL7A, BCL9, BCL9L, BDNF, BEST3, BICRAL, BIN1, BLOC1S1, BLOC1S5, BLTP1, BMP2K, BMP3, BMP7, BMPR1A, BMPR2, BNC2, BOLL, BRMS1L, BRSK2, BRWD3, BSDC1, BSN, BTG1, BTG2, BTLA, C11orf24, C11orf87, C17orf58, C17orf75, C1orf21, C21orf91, C2CD4C, C2orf69, C4orf54, C5orf24, C6orf62, CA7, CABP7, CACNA1C, CACNA1H, CACNA1I, CACNA2D1, CACNG3, CACUL1, CADM1, CADM2, CADM3, CALCR, CALM3, CALN1, CAMK1G, CAMK2A, CAMK2G, CAMK2N1, CAMTA2, CAND1, CAPN1, CARMIL1, CASD1, CASK, CASKIN1, CASP10, CATSPERG, CAV3, CAVIN4, CBFA2T3, CBL, CBLN4, CBX4, CBX6, CCDC149, CCDC152, CCDC171, CCDC186, CCDC47, CCDC71L, CCL1, CCL20, CCL22, CCM2L, CCN1, CCN3, CCNC, CCNE2, CCNJ, CCNJL, CCNT2, CCR7, CCSER2, CCT6A, CD207, CD2AP, CD47, CD69, CD72, CDC14A, CDC25A, CDC27, CDC42, CDC42BPA, CDC42EP2, CDC6, CDCA7L, CDH19, CDH5, CDK13, CDK16, CDK5R1, CDK6, CDKN1C, CDKN2C, CDX2, CEBPA, CEBPD, CECR2, CELF1, CELF2, CEND1, CENPB, CENPF, CENPP, CENPV, CEP350, CEP41, CERK, CFAP36, CFL2, CGNL1, CHCHD10, CHD7, CHD9, CHGA, CHIC1, CHMP7, CHRM2, CHRM5, CHST1, CHST7, CHSY3, CIAO2A, CIC, CIITA, CILK1, CISH, CLDN11, CLEC16A, CLGN, CLIC4, CLIP2, CLIP4, CLK3, CLPB, CMC1, CNEP1R1, CNIH1, CNKSR2, CNNM4, CNOT1, CNOT2, CNOT6, CNOT6L, CNOT8, CNP, CNTFR, CNTN4, CNTROB, COG1, COL19A1, COL1A2, COL27A1, COL4A1, COL5A1, COPS2, COPS7B, COQ10B, CPEB1, CPEB2, CPEB3, CPEB4, CPLX1, CPLX2, CRACD, CRACDL, CREB1, CREB3L2, CREBL2, CREBRF, CRIM1, CRTAM, CRYBG2, CSF1R, CSMD1, CSMD3, CSNK1A1, CSRNP3, CTDSP2, CTDSPL2, CTIF, CTNNBIP1, CTTNBP2, CUL3, CXCL5, CXXC4, CXXC5, CYB5R4, CYRIB, CYTH3, DAAM1, DAB2IP, DACT1, DAG1, DAW1, DAZL, DBNDD2, DBT, DCAF10, DCAF6, DCAF7, DCC, DCHS2, DCLK2, DCUN1D3, DCX, DDHD2, DDI2, DDIT4, DDRGK1, DDX3X, DDX3Y, DENND4B, DENND4C, DESI1, DEUP1, DGKE, DGKI, DIRAS1, DKK3, DLG5, DLGAP2, DMP1, DMRTC1B, DMXL1, DNAAF9, DNAJA2, DNAJB12, DNAJB14, DNAJB5, DNAJB9, DNAJC16, DNAJC27, DNAJC30, DNM3, DNMT3A, DOCK4, DOCK5, DOCK9, DOK5, DOK7, DPF2, DPM2, DPP10, DPP8, DPY30, DPYSL3, DRGX, DSC2, DSCAML1, DSE, DST, DSTYK, DTX2, DUS2, DUSP1, DUSP10, DUSP16, DUSP5, DUSP6, DUSP7, DUSP8, DYRK2, E2F3, EBAG9, EDC3, EDEM1, EDNRA, EDNRB, EFNA2, EFR3A, EFR3B, EGR1, EGR2, EGR3, EHD1, EIF1, EIF4EBP2, EIF4EBP3, EIF4G2, EIF5A2, EIF5B, ELF2, ELFN2, ELK4, ELOA, ELOVL4, ELOVL6, EMILIN3, EMX2, EN2, ENO1, ENTPD4, ENTPD5, EOMES, EP300, EPB41L2, EPB41L4A, EPC1, EPC2, EPG5, EPHA4, EPHA8, EPS8, ERBB3, ERBB4, ERBIN, ERC2, ERG, ERGIC2, ERI2, ESM1, ESR1, ESRP1, ESRRG, ETNK1, ETS2, ETV1, EVI5, EVX2, EXOC5, EXTL3, EYA3, EZH1, EZH2, F2, FAM107B, FAM110B, FAM110C, FAM117A, FAM117B, FAM133B, FAM135A, FAM13A, FAM20C, FAM53C, FAM76B, FAM81A, FAM89B, FAR1, FARP1, FASLG, FAT3, FBN1, FBN2, FBRS, FBXL13, FBXL17, FBXL19, FBXO11, FBXO28, FBXO32, FBXO33, FBXO34, FBXO41, FBXO45, FBXO46, FBXW7, FCHO2, FEM1B, FGB, FGD4, FGF18, FGF7, FHDC1, FHIP1B, FHIP2A, FHL2, FHL3, FIRRM, FKBP14, FKBP1A, FMN1, FMN2, FMNL2, FMNL3, FMR1, FNBP4, FNDC3B, FNIP1, FNIP2, FOSL2, FOXD3, FOXG1, FOXN2, FOXN3, FOXP1, FOXP2, FOXP4, FRAT2, FREM2, FRMPD3, FRS2, FRY, FRYL, FST, FSTL1, FTL, FTO, FUBP1, FUBP3, FUT9, FXR1, FZD10, FZD5, FZD8, G3BP2, GAA, GAB1, GABBR2, GABRA3, GABRB2, GALNT3, GALNT7, GAN, GAP43, GARRE1, GAS2L3, GATA2, GATA6, GATAD2B, GATM, GBA1, GCLM, GDF11, GFPT2, GFRA1, GHRHR, GID4, GIGYF2, GIT2, GJA9, GLCCI1, GLCE, GLDN, GLIPR2, GLIS2, GLRA1, GLUL, GLYR1, GMFB, GMPPB, GNAQ, GNG12, GNS, GOLGA1, GOLGA3, GOLGA4, GOLGA7, GOLGA8A, GOLGA8B, GOLGA8J, GOLGA8M, GOLGA8O, GOLGA8R, GPAT4, GPATCH8, GPBP1, GPC4, GPC6, GPM6A, GPR107, GPR137C, GPR158, GPR161, GPR173, GPR180, GPR37L1, GPRC5A, GRAMD1B, GRAMD2B, GRAMD4, GREB1L, GRHL1, GRIA1, GRID2, GRIK3, GRK5, GRM1, GRM2, GRM5, GRM7, GTF2B, GTPBP1, GTPBP10, GXYLT1, H2AX, H3-3B, H3-5, HAND1, HAND2, HAPLN1, HAS2, HAS3, HAUS5, HCN2, HCN4, HDAC4, HDAC9, HDIP1, HECTD1, HECW1, HECW2, HEG1, HERC2, HERC3, HERPUD2, HGF, HHIP, HIF1AN, HIPK1, HIPK3, HIVEP1, HMGA2, HMX3, HNRNPA0, HNRNPA3, HNRNPH1, HNRNPK, HNRNPU, HNRNPUL2, HOMER1, HOXA4, HOXB2, HOXB8, HOXC12, HOXC8, HOXD10, HOXD11, HRK, HSPA13, HSPE1-MOB4, HUNK, HYCC2, IBSP, IBTK, ICOSLG, IDH1, IFFO2, IGF2BP1, IGFBP7, IKZF2, IKZF4, IL12A, IL13RA1, IL17RD, IL31, IL6R, IL6ST, IMPA2, INAFM1, ING2, INO80E, INSIG1, INSL5, INSYN2A, INSYN2B, IP6K1, IPO5, IPO7, IQGAP2, IRF5, IRS2, ITGA10, ITGA5, ITGA6, ITGA8, ITGAV, ITGB3BP, ITGB8, ITM2B, ITPR1, ITPRID2, ITPRIPL2, JADE2, JAG1, JARID2, JMY, JOSD1, JPH1, JPH2, JPH3, KALRN, KAT2B, KAT5, KAT6A, KAT6B, KAT7, KATNBL1, KATNIP, KBTBD6, KBTBD7, KBTBD8, KCNA1, KCNC4, KCND2, KCNE1, KCNE5, KCNH1, KCNJ3, KCNK10, KCNK12, KCNK3, KCNMB4, KCNN3, KCTD10, KDM2A, KDM3A, KDM6B, KDM7A, KHDRBS2, KHNYN, KIAA0040, KIAA0319L, KIAA1549L, KIF1B, KIF3B, KIF5B, KIFBP, KIRREL3, KLF12, KLF2, KLF3, KLF4, KLF5, KLF6, KLF7, KLF9, KLHDC10, KLHL11, KLHL14, KLHL15, KLHL18, KLHL29, KLHL3, KLHL31, KLHL42, KMT2A, KMT2E, KMT5B, KPNA4, KPNA5, KRIT1, KRT1, LAMC1, LANCL1, LAS1L, LATS2, LBX1, LCOR, LDLRAD4, LEMD3, LGALS1, LHFPL2, LIF, LIFR, LIN28A, LIN54, LIN7C, LMBR1, LMBR1L, LMO2, LMTK1, LONRF3, LPP, LRATD1, LRCH1, LRMDA, LRP1B, LRP6, LRRC1, LRRC20, LRRC4, LRRC40, LRRC57, LRRC73, LRRC8A, LRRC8B, LRRFIP2, LRRN2, LSG1, LTB4R, LURAP1L, LUZP1, LYST, LZIC, MACIR, MACROD2, MAFK, MAGI2, MALL, MAN2A1, MANEAL, MAP1B, MAP2K3, MAP2K4, MAP3K1, MAP3K12, MAP3K8, MAP4K2, MAPK1, MAPK10, MAPK14, MAPK8, MAPK8IP3, MAPRE2, MAPRE3, MARCHF3, MARCHF4, MARCHF5, MARCHF6, MARCHF8, MARK1, MAT2A, MAT2B, MATN2, MAX, MBD2, MBLAC2, MBNL1, MBNL3, MBOAT2, MCAM, MCAT, MCMBP, MCOLN2, MECOM, MECP2, MED19, MED28, MED29, MEF2C, MEF2D, MEGF11, MEGF9, MEIS1, MEIS2, METAP1, METTL15, MEX3A, MFGE8, MFHAS1, MGLL, MIA3, MICALL1, MICOS13, MIER2, MIER3, MINAR1, MINDY2, MITF, MKX, MLLT10, MMACHC, MMD, MMP16, MMP24, MMS19, MOAP1, MOB4, MOCS1, MOCS2, MON2, MORC3, MOSMO, MPP1, MPPED1, MPRIP, MPV17L, MPZL3, MR1, MRPL49, MRPS25, MRS2, MS4A2, MSH2, MSL1, MSL2, MSRB3, MSX1, MTAP, MTDH, MTF1, MTF2, MTHFD1, MTHFD2, MTHFR, MTMR12, MTMR2, MTMR9, MXD1, MYCBP, MYCBP2, MYCL, MYEOV, MYH9, MYLIP, MYLK, MYO18A, MYO1A, MYO1B, MYO5A, MYO9A, MYT1L, N4BP2, N4BP3, NAA10, NAA15, NAA20, NAA50, NACC2, NAV3, NBEA, NBEAL1, NBR1, NCBP3, NCKAP5, NCMAP, NCOA1, NCOA3, NDST1, NECAP1, NECTIN1, NECTIN3, NEDD4L, NEFH, NEFM, NEGR1, NELL2, NEO1, NET1, NETO1, NETO2, NEURL1B, NEURL4, NF1, NF2, NFAT5, NFATC2IP, NFIA, NFIB, NFIC, NFIX, NFYA, NFYB, NHLH2, NHP2, NHS, NIPAL1, NIPBL, NKPD1, NKX2-3, NKX2-4, NLK, NOL4L, NOL7, NOMO1, NOP9, NOTCH1, NOVA1, NOVA2, NPAS3, NPC1, NPNT, NPTN, NR3C1, NR4A3, NRAS, NRCAM, NRF1, NRG1, NRK, NSD3, NSF, NSG1, NSMAF, NSMF, NTF3, NTNG1, NTRK2, NUCKS1, NUDCD3, NUDT4, NUDT5, NUFIP2, NUP43, NUS1, NUTF2, NXPE3, NXPH3, NXT2, NYAP2, OAZ3, ODF1, OGN, OLA1, OLFML2A, OLR1, ONECUT1, ORMDL2, OSBPL5, OSER1, OSM, OSR1, OTUD3, OTUD4, OTUD7A, OXSR1, P3H3, PACRGL, PADI2, PAFAH1B1, PAFAH1B2, PAG1, PAIP1, PAIP2B, PALD1, PALLD, PALM, PAN3, PANK3, PAPOLA, PARP8, PAWR, PAX3, PAX5, PAX6, PAX9, PAXBP1, PBRM1, PCBP1, PCBP2, PCDH1, PCDH10, PCDH11X, PCDH11Y, PCDH7, PCGF3, PCGF5, PCMTD1, PCNP, PCOLCE2, PCSK6, PDAP1, PDCD4, PDCD6IP, PDE10A, PDE3A, PDE3B, PDE5A, PDE8A, PDHB, PDIK1L, PDK3, PDP2, PDS5A, PDS5B, PDSS1, PDXDC1, PDZD2, PDZD4, PDZD8, PEAK1, PELI1, PER1, PER2, PEX3, PEX5L, PFDN6, PFKM, PGAM1, PHACTR4, PHC1, PHC2, PHEX, PHF12, PHF13, PHF14, PHF3, PHF8, PHLDA1, PHLPP2, PHTF2, PI15, PIANP, PIAS4, PIK3AP1, PIK3CA, PIK3CB, PIK3R1, PIK3R3, PIKFYVE, PIP4K2C, PIP5K1C, PITPNA, PITPNC1, PITPNM2, PITPNM3, PITX2, PKDCC, PLAG1, PLAGL2, PLBD2, PLCD1, PLCXD3, PLD1, PLEKHA1, PLEKHA6, PLEKHB2, PLEKHG3, PLEKHM1, PLPP3, PLXDC2, PMEPA1, PNISR, POC1B, POFUT2, POFUT4, POGK, POLK, PPARGC1B, PPCS, PPIP5K2, PPM1H, PPM1K, PPM1L, PPP1R12A, PPP1R12C, PPP1R15B, PPP1R37, PPP1R3A, PPP1R3B, PPP1R3D, PPP1R9A, PPP3CA, PPP6C, PRCD, PRCP, PRDM13, PRDM15, PRDM16, PRELP, PRKAA2, PRKAB2, PRKAR1B, PRKAR2A, PRKAR2B, PRKCE, PROX1, PRP4K, PRPF38A, PRPF40A, PRR14L, PRRG4, PRSS12, PSMD14, PSRC1, PTAR1, PTEN, PTF1A, PTGER4, PTGIS, PTGR3, PTGS1, PTPN1, PTPN14, PTPN9, PTPRD, PTPRG, PTPRJ, PTPRK, PURA, PURB, PURG, PWWP2A, PWWP3B, PYGO1, QKI, QSER1, QSOX1, QTMAN, RAB11A, RAB14, RAB22A, RAB23, RAB3B, RAB3C, RAB5B, RAB8B, RABGAP1L, RAD21, RAD51D, RAG1, RALGPS2, RANBP9, RAP1A, RAP1B, RAP2B, RAPGEF1, RAPGEFL1, RASA1, RASA2, RASAL2, RASEF, RASGRP1, RASSF2, RASSF3, RASSF9, RAVER2, RBFOX1, RBFOX2, RBL2, RBM15, RBM22, RBM27, RBM47, RBMS3, RBPJ, RBPMS2, RCC2, RCOR1, RDX, RECK, RELCH, REST, RETSAT, REV3L, REXO1, RFFL, RFX1, RFX3, RFX7, RFXANK, RGL1, RGP1, RGS14, RGS17, RGS2, RGS3, RGS7BP, RHOB, RHOC, RHPN2, RIC1, RIC8B, RIMS2, RIMS4, RMDN3, RMND5A, RNF10, RNF11, RNF111, RNF141, RNF150, RNF157, RNF166, RNF180, RNF215, RNF24, RNF38, RNF4, RNF44, RNFT1, ROBO1, ROBO2, ROR1, RORA, RP2, RPH3AL, RPL14, RPL15, RPL36A-HNRNPH2, RPP25, RPRD1A, RPS3, RPS6KA3, RPS6KA4, RPS6KB1, RPS9, RRBP1, RRN3, RSAD2, RSBN1, RSRC2, RSU1, RTN4, RUBCN, RUNX1, RUNX1T1, RYBP, RYR3, S100A10, S100A2, S1PR1, SACK1F, SAMD12, SAMD8, SAR1B, SASH1, SATB1, SATB2, SBK1, SBNO1, SCAMP1, SCML2, SCN8A, SCRG1, SCRN1, SCUBE3, SCYL3, SDC2, SDC3, SDK1, SEC14L4, SEC22A, SEC23B, SEC31B, SEL1L3, SELENOT, SEMA3A, SEMA3E, SEMA4F, SEMA6D, SEPHS1, SERP1, SERTAD2, SERTAD3, SESN1, SESN3, SESTD1, SETD1B, SETD5, SETD7, SFMBT2, SFXN1, SGK3, SGPP1, SGSM2, SH2D1B, SH3D19, SH3KBP1, SH3PXD2A, SHANK3, SHISA9, SHOX, SIK1, SIK2, SIM2, SIRPA, SIRT1, SKI, SKOR1, SKP2, SLA, SLC10A7, SLC12A2, SLC12A5, SLC16A10, SLC16A14, SLC16A2, SLC17A6, SLC1A1, SLC24A2, SLC24A3, SLC24A4, SLC25A16, SLC25A32, SLC25A36, SLC25A51, SLC26A9, SLC2A1, SLC2A12, SLC2A14, SLC2A3, SLC2A4RG, SLC30A10, SLC30A7, SLC32A1, SLC35E4, SLC35F6, SLC37A3, SLC38A2, SLC39A2, SLC39A6, SLC44A1, SLC45A3, SLC45A4, SLC48A1, SLC4A10, SLC4A8, SLC6A1, SLC6A17, SLC7A11, SLC7A2, SLC7A7, SLC8A3, SLC9A1, SLC9A2, SLC9A7, SLMAP, SLX4, SMAD6, SMAD7, SMAP1, SMARCA5, SMARCD1, SMG1, SMG7, SMIM12, SMIM14, SMLR1, SMURF1, SNAI1, SNAP91, SNAPC1, SNN, SNRK, SNTB2, SNX11, SNX13, SNX18, SNX19, SNX2, SNX21, SNX29, SNX30, SOBP, SOCS2, SOCS5, SOCS6, SORCS1, SORCS3, SORL1, SOSTDC1, SOWAHC, SOX11, SOX2, SOX4, SOX5, SOX6, SP1, SP4, SPART, SPHK2, SPOCK1, SPOCK2, SPPL3, SPRY1, SPRY2, SPRY4, SPRYD4, SPTBN4, SPTLC2, SRCAP, SREK1IP1, SRL, SRPK2, SRPRA, SRRD, SRSF10, SRSF3, SSBP2, SSBP3, ST3GAL6, ST6GAL1, ST6GAL2, ST8SIA4, STAG2, STARD13, STAT3, STAU2, STK26, STK39, STK40, STOX2, STRN, STRN3, STUM, STX17, STX4, STX7, STYX, SUN1, SUSD6, SUZ12, SV2A, SYNDIG1, SYNE1, SYNJ1, SYT1, SYT2, SZRD1, TACC2, TACR3, TAF1, TAF5, TAFA1, TAGAP, TAGLN, TBC1D12, TBC1D16, TBC1D19, TBC1D2, TBC1D30, TBC1D8, TBL1XR1, TBL2, TBX2, TBX20, TBX3, TCF21, TCF23, TCF4, TCF7L2, TCHP, TEAD1, TECPR2, TEF, TENM1, TENM4, TENT2, TENT4A, TENT4B, TENT5A, TESK2, TET1, TET2, TEX2, TFAP2A, TFAP2E, TFDP2, TGFB2, TGFBI, TGFBR1, TGFBR2, TGIF1, TGM6, THAP1, THBD, THPO, THRA, THRB, THSD7A, TIAM1, TIGD2, TIMP3, TJP1, TLK2, TMC7, TMCC1, TMCC3, TMED4, TMED5, TMEM143, TMEM164, TMEM170A, TMEM184B, TMEM200B, TMEM229A, TMEM229B, TMEM255A, TMEM260, TMEM33, TMEM50B, TMEM87A, TMF1, TMOD2, TMOD3, TMPRSS11A, TNFRSF13C, TNFRSF1B, TNFSF15, TNKS, TNKS2, TNPO1, TNPO3, TNRC6B, TNS1, TOB1, TOB2, TOM1, TOP1, TOR1AIP2, TP53, TP53INP1, TP63, TPBGL, TPCN1, TPM3, TRAF3, TRAK2, TRAM2, TRAPPC8, TRHDE, TRIB2, TRIM33, TRIM36, TRIM67, TRIO, TRIP12, TRMT5, TRPC4, TRPM3, TRPM7, TRUB1, TSC1, TSPAN2, TSSK6, TTBK2, TTC14, TTC28, TTC31, TTC9, TTLL7, TTPAL, TTYH3, TUB, TUBB6, TULP4, TWF1, TWIST1, TYRO3, UBALD1, UBASH3B, UBD, UBE2D3, UBE2G1, UBE2N, UBE2O, UBE2W, UBE2Z, UBN2, UBR1, UBR3, UBXN4, UGCG, UGP2, ULK2, UNC5D, UNC79, UNC80, UNK, UPF2, USF2, USP28, USP31, USP36, USP37, USP44, USP45, USP46, USP47, USP8, UVRAG, VASH1, VASH2, VASP, VCL, VEZF1, VHL, VPS13B, VPS4B, VPS53, VPS54, VSNL1, VTA1, VWA5B2, WAPL, WARS2, WASF1, WASL, WDFY3, WDR37, WDR81, WDR82, WDTC1, WFIKKN2, WIZ, WNK3, WNT1, WNT10B, WNT2B, WRNIP1, WSB1, WSCD1, WWC1, WWC2, WWP1, WWP2, XKR4, XKR6, XKR7, XKR8, XPR1, XRN1, XYLT2, YAP1, YIPF4, YOD1, YWHAZ, ZBTB10, ZBTB16, ZBTB18, ZBTB20, ZBTB34, ZBTB39, ZBTB40, ZBTB46, ZBTB47, ZBTB8A, ZC2HC1A, ZCCHC14, ZCCHC2, ZCCHC24, ZDHHC16, ZDHHC21, ZDHHC23, ZDHHC3, ZDHHC5, ZEB2, ZFC3H1, ZFHX3, ZFHX4, ZFP36L2, ZFP91, ZFPM2, ZFYVE21, ZFYVE9, ZMYM4, ZNF106, ZNF148, ZNF207, ZNF287, ZNF362, ZNF367, ZNF385B, ZNF385D, ZNF451, ZNF469, ZNF496, ZNF512B, ZNF521, ZNF532, ZNF597, ZNF609, ZNF618, ZNF652, ZNF654, ZNF704, ZNF706, ZNF740, ZNF804A, ZNF804B, ZNF827, ZNHIT6, ZNRF2, ZSWIM6

Column: pone.0227030.s006.xlsx-P_Condition-Table_S1_Regulatory_network_of_miR-targets_detected_in_vesicles_of_infected_U_937_cells_P
Caption: The target genes for each expressed miR in P (+) (601 targets) (**S2 Table**)  Regulatory network of miR-targets detected in vesicles of infected U937 cells (P (+)).(XLSX)  Click here for additional data file
Genes (593): ABCG2, ACAN, ACOT12, ACYP1, ADAM17, AFF4, AFTPH, AHR, AIRIM, AKAP12, ALDH1A2, ALDH9A1, AMMECR1, ANKRD1, ANKRD13C, ANKRD18A, AP1M1, AP3M2, AP5M1, APOL6, ARF6, ARHGAP12, ARHGEF26, ARL6IP6, ARRB2, ARRDC3, ARSJ, ASB1, ATF7IP2, ATG10, ATG2B, ATG5, ATM, ATP2B1, ATP5MC3, ATP6V0E1, ATP8A1, ATP8B1, ATXN7, BACH1, BAG2, BAZ2A, BCL2, BCL2L11, BLOC1S2, BLTP2, BMP3, BMPR2, BPGM, BRCA1, BRD7, BRMS1L, BTBD3, C1QTNF9, C2orf15, C2orf69, C8A, CALHM5, CAMK2G, CAMK4, CAPRIN2, CARM1, CBX4, CCDC6, CCDC88C, CCL22, CCNG1, CCNK, CCNQ, CD4, CD46, CDC50A, CDH13, CDKN1B, CDX2, CELSR3, CENPO, CFI, CHCHD7, CHD9, CHL1, CHMP2B, CHRFAM7A, CIAO2A, CLCC1, CLIC5, CMKLR1, CNNM2, COL16A1, COL27A1, COPS2, CPEB4, CPOX, CPSF6, CSNK1A1, CST5, CUL5, CYLD, DAZAP2, DCAF4, DCST1, DDIT4, DDX27, DDX3X, DDX52, DNAJC7, DNPEP, DPYSL5, DRAM1, DRC9, DUSP5, DUSP6, DYNC1LI2, E2F5, EED, EFCAB14, ELK4, ELOF1, EMSY, EN2, ENAH, EPHA5, EPS15, EPS8, EREG, ETS1, ETV3, EYA4, FAM13A, FAM222B, FAM3C, FAM47B, FAT1, FBXO11, FBXO28, FBXO33, FBXO34, FGFR1OP2, FHIP1B, FKBP10, FKBP14, FKBP1A, FKBP1C, FKBP7, FNDC3B, FOS, FOXL1, FRA10AC1, FSD1L, FSIP1, FXYD6, G3BP2, GADD45G, GAN, GANAB, GARIN1A, GATA6, GATAD2B, GCNT1, GIGYF1, GJB7, GK5, GNAI3, GNS, GOLGA1, GOLGA8A, GOT1, GPAT4, GPR137B, GPR78, GPR83, GPRIN2, GPRIN3, GRK2, GSKIP, GSTM2, GTPBP3, H1-0, H3-3B, H3C4, HACD3, HDAC6, HECW2, HEPHL1, HERC3, HEY2, HFM1, HIGD2A, HIPK2, HLA-DOB, HMGA2, HMGB2, HNRNPAB, HOOK3, HRAS, HSD17B3, HSP90B1, HSPA13, HSPA1B, HTR7, HUWE1, ID4, IDS, IFNG, IFT38, IKZF2, IL1A, IL36R, INCENP, INO80D, IPO5, IPO9, IRAK1BP1, JCAD, KANSL3, KAT2B, KBTBD3, KCTD2, KCTD3, KDM5A, KIF2C, KIF3B, KLF2, KLF6, KLF7, KLHL15, KLHL24, KLHL42, KLRC4, KMT2E, KPNA1, KRABD4, KRAS, LAMA3, LAPTM4B, LBR, LCLAT1, LDLR, LFNG, LGALSL, LMAN1, LONRF1, LPCAT1, LPGAT1, LRRC17, LRRC8D, LRRN3, LYSMD3, MACROH2A1, MADD, MAN1A2, MAP2K1, MAP3K10, MAP3K3, MAP4K4, MAPK1, MAPK1IP1L, MAZ, MCL1, MEAK7, MECP2, METAP1, MFN2, MGAT5, MIDEAS, MIGA2, MMP14, MOB1A, MOB1B, MOB3B, MOSPD1, MRPL30, MRPL34, MRPS14, MRTFB, MT-ND2, MTCL1, MTMR12, MTMR3, MTUS1, MTX3, NAA50, NCAPG, NCOA3, NCOA7, NEBL, NFYA, NFYB, NHLRC3, NIN, NKX3-2, NLK, NMRK2, NMT2, NOL4, NOTCH1, NOTCH2, NPM3, NR6A1, NRP1, NSD2, NUDT12, NUFIP2, NUP58, OCA2, OR11A1, OSBPL1A, OSBPL3, OTUD1, OTX2, PABPC1, PAFAH1B1, PALS1, PBRM1, PBX3, PCDHA1, PCDHA10, PCDHA11, PCDHA12, PCDHA13, PCDHA2, PCDHA3, PCDHA4, PCDHA5, PCDHA6, PCDHA7, PCDHA8, PCDHAC1, PCDHAC2, PCDHB6, PCDHB8, PCLAF, PDAP1, PDGFRA, PDIA6, PDK3, PEBP1, PER2, PEX3, PFKFB2, PGAP1, PGD, PGR, PHACTR2, PHACTR4, PHC3, PHF12, PHLDA1, PHOX2A, PHOX2B, PHPT1, PITPNB, PLA2G4C, PLAG1, PLCL2, PLPBP, PLPP3, PLXDC2, PMAIP1, PNKD, PNRC2, POLL, POP4, PPIC, PPP1R3D, PPP1R9A, PPP2R5E, PPP3CA, PRAP1, PRDX3, PRKCD, PRLR, PROX1, PRR4, PRRC2B, PRRC2C, PSME3IP1, PTAFR, PTBP3, PTGR3, PTGS2, PTPDC1, PTPN11, PTPN12, PTPN22, PTPRZ1, PUM1, PURA, PURB, QSOX1, RAB2B, RABGAP1, RALA, RAN, RAP1B, RASSF6, RBM25, RBM41, RCOR1, RESF1, RGS16, RGS5, RHOG, RLF, RLIG1, RLIM, RMND5A, RNF187, RNF2, RNF34, RNF6, RNMT, ROPN1L, RP2, RPL14, RPS27, RPS6KA3, RPS8, RPTN, RSBN1L, RSF1, S100A1, SASH1, SCAMP2, SCD, SCN8A, SEMA4D, SH3BGRL, SH3TC2, SHOC2, SIK2, SIPA1L1, SIRT1, SIX1, SIX6, SLC10A7, SLC19A2, SLC25A25, SLC25A37, SLC31A1, SLC35B4, SLC35G2, SLC35G3, SLC37A3, SLC38A2, SLC7A1, SLC7A11, SLCO2A1, SLITRK2, SMAD2, SMCHD1, SMCR8, SMG1, SNAI2, SORT1, SOX5, SPIN3, SPIRE1, SPRY2, SPTLC3, SRCIN1, SREBF1, SRGAP1, SRGN, SRPK2, SRSF7, SSX2IP, STAG1, STAG2, STAT3, STK4, STX2, SUV39H2, SVOP, TAAR6, TAB2, TAB3, TAF15, TAF2, TBC1D13, TBC1D7, TBL1XR1, TBX15, TBX4, TCF21, TEAD1, TEAD4, TEF, TENT4B, TERT, TFRC, TGFBR1, TGFBR3, TGFBRAP1, TGIF2, THOC2, TIAL1, TIMM8A, TIMP1, TM9SF3, TMCC1, TMED4, TMEM119, TMEM132B, TMEM14A, TMEM192, TMEM45A, TMEM64, TMEM94, TMF1, TMPRSS11A, TNFRSF11B, TNIP1, TNPO1, TNRC6B, TOPBP1, TRAPPC3L, TRIM2, TSG101, TSHR, TTPAL, TUBAL3, TUBB, TUBB2A, TUSC1, TWIST1, UBA2, UBL3, UCHL1, UGT3A1, ULK1, UNC5B, USP28, VCAM1, WASHC5, WDR72, WIF1, WNT16, WNT2, WNT3A, WT1, XIAP, XPNPEP3, YOD1, YRDC, ZBTB33, ZBTB4, ZC2HC1C, ZC3HAV1L, ZDHHC15, ZEB2, ZFAND6, ZFP36L1, ZFP36L2, ZFP69B, ZNF107, ZNF12, ZNF121, ZNF136, ZNF148, ZNF23, ZNF25, ZNF253, ZNF266, ZNF268, ZNF35, ZNF350, ZNF354B, ZNF415, ZNF426, ZNF439, ZNF440, ZNF445, ZNF449, ZNF487, ZNF556, ZNF558, ZNF562, ZNF594, ZNF597, ZNF616, ZNF652, ZNF664, ZNF667, ZNF669, ZNF699, ZNF763, ZNF780B, ZNF791, ZNF829, ZNF83, ZNF844, ZNF846

Column: pone.0227030.s007.xlsx-P-_Condition-Table_S2_Regulatory_network_of_miR-targets_detected_in_vesicles_of_uninfected_U_937_cells_P_-
Caption: for each expressed miR in P (+) (601 targets) (S2 Table), P (-)(1365 targets) (**S3 Table**)  Regulatory network of miR-targets detected in vesicles of uninfected U937 cells (P (-)).(XLSX)  Click here for additional data file
Genes (1356): ABCA1, ABCA6, ABCB10, ABCF1, ABHD17C, ABL1, ABL2, ACER2, ACOT9, ACP2, ACP6, ACSL4, ACTR5, ADAM9, ADAMTS5, ADAR, ADCY2, ADD1, ADM2, ADO, ADORA2B, ADPGK, ADPRHL1, AFF4, AGAP1, AGAP9, AGBL3, AGO2, AGPAT3, AK2, AKIRIN1, AKR7L, ALDOA, ALG1, ALG14, ALG9, AMMECR1L, ANAPC5, ANG, ANKRA2, ANKRD2, ANKRD26, ANKRD36, ANKRD40, ANKRD52, ANKRD9, ANPEP, ANXA1, AP1G1, AP1S1, AP2A1, AP2S1, AP3B2, AP3D1, AP3S1, APEH, APEX1, APLP2, APPBP2, ARF6, ARG1, ARHGEF5, ARID3A, ARL17A, ARL5B, ARL6IP1, ARPC5, ARPP19, ARRDC2, ARSK, ASB3, ASCC3, ATL2, ATM, ATN1, ATOX1, ATP2A2, ATP5MC3, ATP6V1B2, ATP6V1C1, ATP7B, ATP8A2, ATRX, ATXN10, AVEN, AVL9, AZIN1, B4GALT1, B4GALT5, BAG2, BAG4, BAHD1, BAMBI, BAX, BAZ1B, BAZ2A, BCL11A, BCL2L1, BCL9, BDNF, BECN1, BEX3, BIRC5, BLTP3A, BMAL1, BMERB1, BMPR2, BMS1, BNIP3, BRAT1, BROX, BSCL2, BTBD1, BTBD7, BTG2, BTN3A2, BUB3, C1D, C1orf74, C2CD2L, C3, C3orf62, C5orf15, C6orf120, C8orf76, CAB39, CAB39L, CALM3, CAMKV, CAND1, CAPN2, CARM1, CARS1, CASP3, CAST, CAT, CAVIN3, CBFB, CBX2, CBX3, CCDC142, CCDC71L, CCNA2, CCND1, CCND3, CCNF, CCNK, CCNL2, CCNT1, CCNT2, CCNYL1, CCPG1, CCR6, CCS, CD2AP, CD3E, CD44, CD99, CDC123, CDC20, CDC37L1, CDC42, CDC7, CDCP1, CDH1, CDH2, CDH6, CDK4, CELF1, CELF2, CELSR3, CENPM, CEP162, CEP192, CEP350, CEP72, CEP89, CERS6, CFDP1, CHD1, CHDH, CHEK2, CHST15, CIAO2A, CILK1, CINP, CIRBP, CLASP1, CLCC1, CLCN6, CLEC4D, CLIP4, CNDP1, CNDP2, CNN3, CNOT9, CNP, CNPY4, COASY, COL13A1, COPA, COPS7B, CORO1C, CPEB4, CPM, CPNE8, CPOX, CPPED1, CPSF1, CPSF3, CPSF4, CRACD, CREB1, CREG1, CREM, CRISP2, CRISPLD2, CSF1, CSNK1G1, CSNK1G2, CSNK1G3, CSRP2, CTNNB1, CTNND1, CTSB, CTSL, CUBN, CUL1, CUL4B, CXCL11, CYB5D1, CYCS, CYP1B1, CYP20A1, CYP3A4, DAG1, DARS2, DAZAP2, DBF4, DCAF7, DCTN4, DCUN1D1, DCUN1D4, DDAH1, DDI2, DDX10, DDX17, DDX50, DERL1, DGKE, DHX33, DHX36, DHX40, DHX8, DIAPH1, DNAAF5, DNAJA1, DNAJA4, DNAJB1, DNAJB13, DNAJB4, DNAJC10, DNAJC2, DNAJC3, DNPEP, DOCK7, DPF1, DPY19L1, DPY19L4, DPYD, DROSHA, DSG2, DSN1, DTL, DUSP18, DUSP5, DYNC1LI1, DYNC2LI1, DYNLL2, DYNLT3, DYRK3, E2F7, EDC3, EDNRA, EED, EEF1A1, EEF2, EFHD2, EGFR, EHMT2, EIF1, EIF2B1, EIF2B4, EIF2S2, EIF5, EIF5A2, ELK1, ELL2, ELMO1, ELMOD2, ELOVL5, EML1, EML4, EN2, ENDOU, ENPP4, ENTPD1, ENTPD4, EPB41, EPG5, ERC1, ERG, ERLIN1, ERP44, ESF1, ESR2, ESRRA, ESYT2, EXOC2, EXOSC10, EYA2, EYA4, F2, F2RL1, FAABTP, FADS6, FAF2, FAHD1, FAM217B, FAM241A, FAM81B, FAM89A, FAM8A1, FAM91A1, FANCC, FANCF, FANCL, FARSA, FASN, FBN1, FBXL18, FBXO27, FBXO45, FBXO46, FCHSD2, FDX1, FEM1B, FHDC1, FHL2, FIG4, FLG2, FLYWCH2, FMN1, FNDC3A, FNDC3B, FOXA1, FOXD1, FOXG1, FOXJ3, FOXN2, FOXO1, FRG1, FRS2, FSCN1, FUCA1, FUT2, FXR1, FXR2, FYCO1, FYTTD1, FZD9, G3BP1, GAB1, GABARAPL2, GALNT1, GALNT11, GALNT7, GAS1, GATAD2B, GATC, GCLC, GCSAM, GDE1, GDF7, GDI1, GDPGP1, GGCT, GGCX, GIGYF1, GK5, GLCCI1, GLCE, GLIPR1, GLRX, GLRX3, GMEB1, GMFB, GNA13, GNAI2, GNB4, GNG12, GNG2, GNG5, GNPNAT1, GOLGA1, GOLGA8A, GP2, GPAM, GPATCH11, GPD2, GPR137C, GPR155, GPRC5A, GPRIN3, GRK7, GRPEL2, GSE1, GTF2E2, GTF2F1, GTF2H1, GTF2H2, GTF2IRD2, GTF3C4, GXYLT1, GYS1, H1-1, H1-2, H2AC18, H2AC19, H2AX, H2BC5, H3-3B, H3-5, H3C15, H6PD, HABP4, HACD4, HAT1, HDAC1, HDGF, HEBP2, HECTD1, HEYL, HHIPL1, HIC2, HINT1, HINT3, HIVEP3, HK1, HLA-DRA, HLA-E, HM13, HMGN1, HMGXB4, HMOX1, HNRNPA1, HNRNPA1L2, HNRNPA2B1, HNRNPF, HNRNPM, HNRNPU, HOXA10, HOXB3, HOXD11, HRK, HS3ST1, HSPA4L, HSPA5, IBA57, ID4, IDH1, IDS, IER3, IER5, IFNAR2, IFNE, IFRD1, IFRD2, IGF1R, IKBIP, IKZF2, IL1A, IL21R, IL2RA, INO80, INPPL1, INTS11, INTS6, IP6K3, IQCB1, IREB2, IRS4, ITCH, ITGA2, ITGA6, ITGB4, ITK, ITPA, ITPRIP, ITPRIPL2, ITSN2, IYD, JADE3, JAK1, JDP2, JMY, JOSD1, JPH2, JUN, JUP, KAT7, KBTBD6, KCMF1, KCNA7, KCNN4, KCTD12, KDELR1, KDM3A, KHDRBS1, KHSRP, KIAA1143, KIDINS220, KIF11, KIF1B, KIF5B, KIF6, KLF10, KLHDC10, KLHDC3, KMT2A, KMT2C, KMT5B, KPNA1, KPNA4, KPNA6, KRABD2, KREMEN1, KRT6B, KRT77, KRT85, KRTAP13-2, LAMTOR3, LAPTM4B, LARP1, LARP4, LARP4B, LBR, LCLAT1, LCOR, LCP1, LDLR, LFNG, LHFPL2, LIFR, LIG3, LILRA2, LIMCH1, LIMS1, LIN28B, LIN52, LIN54, LIN7C, LMBR1L, LMF2, LMNB2, LONP2, LONRF1, LPCAT1, LPIN1, LRAT, LRATD2, LRCH3, LRIG3, LRRC3C, LRRC61, LRRC8B, LRRC8C, LRRC8D, LRRFIP1, LRRN1, LSM1, LSM12, LSS, LTN1, LYPLAL1, LYRM4, LYSMD3, MAFF, MAK16, MAN1A2, MAN2B1, MANEA, MAP1B, MAP1LC3B, MAP1LC3B2, MAP2K3, MAP4K2, MAPK1, MAPK8, MAPK9, MARCHF4, MARCHF5, MARCHF6, MARCKSL1, MAST3, MASTL, MAT2A, MAT2B, MAVS, MBNL1, MCAM, MCM8, MCMDC2, MDH2, ME3, MEAF6, MEAK7, MED13, MED14, MED16, MED18, MED25, MED29, MED30, MED7, MET, METTL27, METTL8, MFAP2, MFAP3, MFF, MGST2, MIA3, MIB1, MIER3, MIGA2, MKLN1, MKNK2, MKRN3, MLH1, MLLT11, MLXIP, MMP13, MOGAT1, MOSPD2, MPDU1, MPLKIP, MPP2, MPRIP, MRE11, MRI1, MRO, MRPL28, MRPS14, MRPS25, MRPS27, MRPS5, MSANTD4, MSL2, MTAP, MTDH, MTF2, MTMR3, MTO1, MTR, MTX3, MYBL2, MYCBP, MYCN, MYH11, MYLIP, MYO10, MYO1C, MYO1F, MZT1, N4BP2, NAA30, NAA50, NACC2, NAGK, NAP1L1, NAPG, NARS1, NCAM2, NCAPD2, NCBP2, NCEH1, NCKAP1, NCOA3, NDE1, NDEL1, NDFIP1, NDRG1, NDUFA12, NDUFAF1, NDUFC2-KCTD14, NDUFS6, NDUFV3, NECAP1, NEURL1B, NEUROD1, NF1, NFAT5, NFE2L1, NFE2L2, NFU1, NFX1, NHERF2, NIFK, NIP7, NKAP, NKPD1, NLK, NLN, NOC3L, NOL8, NOL9, NOLC1, NOM1, NOP14, NOTCH1, NOTCH2, NPEPPS, NPR3, NR1D2, NR2F2, NR2F6, NRAS, NRBP1, NSD1, NT5C1B, NT5C3A, NT5E, NUCB1, NUCLEOLIN, NUDT21, NUFIP2, NUP133, NUP98, NUS1, NXT1, OGA, OGDH, OGFOD1, OLA1, OLR1, OMD, OPHN1, OPTN, ORAI2, ORC6, OSBPL10, OSBPL8, OTUD4, P4HA2, PABPC1, PAFAH1B2, PAICS, PAIP1, PAIP2, PAK1IP1, PAK2, PARVB, PAWR, PAX3, PAX7, PAXBP1, PBRM1, PCDH10, PCGF5, PCMTD2, PCNA, PCNT, PDCD10, PDHX, PDIA5, PDK1, PDLIM7, PDP2, PEG10, PER2, PES1, PEX11B, PGBD4, PGBD5, PGGT1B, PGM1, PGM2L1, PGM3, PGPEP1, PHB1, PHB2, PHC2, PHF13, PHLDA2, PHLDA3, PHLPP2, PHTF2, PICALM, PIGG, PIGO, PIK3C2B, PIK3CD, PISD, PITHD1, PKM, PKNOX1, PLA2G2D, PLA2G4A, PLAGL2, PLEKHM3, PLEKHO2, PLEKHS1, PLIN3, PLSCR1, PLXDC2, PLXNA1, PLXND1, PMAIP1, PNKD, PNMA1, PNMA2, PNPO, PNPT1, PNRC2, POGLUT3, POGZ, POLR2B, POLR2C, POLR2D, POLR3E, POTED, POU2F3, PPA1, PPARG, PPARGC1B, PPIC, PPID, PPIF, PPOX, PPP1CC, PPP1R10, PPP1R11, PPP1R12A, PPP1R15B, PPP1R2, PPP2R1B, PPP2R2A, PPP2R5C, PPP3CA, PPP3CB, PPP3R1, PPTC7, PRDM1, PREPL, PREX1, PRIM1, PRKAA1, PRKAR1A, PRMT1, PRMT3, PROX2, PRP4K, PRPF19, PRPF40A, PRPF8, PRR23A, PRR3, PRRC2B, PRSS16, PSAP, PSMB5, PSMD7, PSME4, PSPC1, PTAR1, PTBP1, PTCD3, PTGFRN, PTGR2, PTGR3, PTMS, PTP4A1, PTPA, PTPRK, PTRH1, PYCARD, PYCR2, QPRT, QRFPR, RAB10, RAB11FIP1, RAB14, RAB21, RAB27B, RAB32, RAB34, RAB3B, RAD23B, RAP1B, RAPGEF1, RARS2, RASGRP3, RBBP5, RBFOX1, RBFOX2, RBM23, RBM34, RBM43, RBM5, RBMS1, RBMS3, REEP5, REL, RESF1, RET, RETSAT, REV3L, REXO1, REXO4, RFC2, RFT1, RFX7, RGMB, RGPD4, RGS6, RGS9BP, RHBDL2, RHOB, RHOF, RIMOC1, RMND5A, RND3, RNF122, RNF135, RNF138, RNF139, RNF149, RNF152, RNF157, RNF170, RNF19B, RNF216, RNF220, RNF38, RO60, ROBO1, ROCK2, ROMO1, RPA2, RPL19, RPN2, RPP14, RPP40, RPRD1A, RPRD1B, RPS14, RPS15A, RPS17, RPS24, RPS6KA5, RPTOR, RREB1, RRM2, RRP15, RRP36, RUBCNL, RUNDC1, RUNX1, RUNX2, RYBP, S100PBP, SACS, SAE1, SALL1, SAMD4B, SAMD9, SAMHD1, SAMTOR, SAR1A, SBF1, SBNO1, SCAF1, SCD, SCML2, SCYL1, SDCBP, SEC11A, SEC11C, SEC16A, SEC23A, SEC23B, SEC24A, SEC24B, SEC61A2, SEC62, SELENOI, SEMA6A, SEPTIN7, SERP1, SERPINB5, SERPINC1, SERPINE1, SERPINE2, SERTAD3, SETD1B, SETD3, SETD5, SF1, SF3A1, SF3B3, SFXN1, SFXN4, SGK1, SGMS1, SGO1, SGPL1, SH3GL1, SH3GLB1, SH3PXD2A, SHC1, SHISA9, SHROOM3, SIK2, SIKE1, SIX4, SKIDA1, SLC12A2, SLC12A4, SLC16A10, SLC16A5, SLC1A5, SLC25A25, SLC25A33, SLC25A44, SLC25A5, SLC26A2, SLC2A1, SLC2A8, SLC33A1, SLC35C1, SLC35D4, SLC35E1, SLC35E2B, SLC35E3, SLC35G2, SLC38A1, SLC38A2, SLC38A5, SLC38A7, SLC38A9, SLC43A1, SLC46A3, SLC4A1, SLC4A10, SLC4A7, SLC5A6, SLC60A2, SLC68A1, SLC6A17, SLC7A11, SLC7A2, SLC7A5, SLFN5, SMAD1, SMAD2, SMAD4, SMARCA1, SMCHD1, SMG1, SMN1, SMOX, SMTNL2, SNAI1, SNRNP27, SNTB2, SNX13, SNX19, SNX22, SNX25, SNX3, SOBP, SOCS1, SOCS3, SOD2, SON, SOS1, SOX11, SOX12, SOX17, SOX4, SP1, SP4, SPAG9, SPATA13, SPCS3, SPECC1, SPIB, SRCAP, SREK1IP1, SRPRA, SRSF1, SRSF7, SSTR2, ST13, ST14, ST3GAL1, ST3GAL5, STARD13, STAU1, STRIP1, STRN, STUB1, STX12, STX16, STX7, STXBP2, SUCLA2, SUCO, SULT1B1, SUPT16H, SUPV3L1, SYAP1, SYNPO2L, SYPL1, SZRD1, TAF4B, TANK, TAOK1, TAPBP, TARDBP, TAS2R5, TASL, TBC1D10B, TBC1D4, TBC1D9, TBCB, TBPL1, TCF23, TCIM, TDRD1, TECPR1, TELO2, TENT4B, TEP1, TERF2, TFDP1, TGFA, TGFBI, TGFBR1, TGFBR3, TGM2, TGOLN2, THAP2, THAP6, THBS1, THBS2, THEM4, THOC3, THUMPD1, TIAL1, TICAM2, TIGD2, TIGD6, TIMCC, TIMM10, TIMM17A, TIMM29, TIMM8A, TIMM9, TIPE1, TLCD4, TLNRD1, TM9SF1, TMBIM6, TMCO1, TMED1, TMED10, TMED2, TMED3, TMED5, TMED7, TMEM167A, TMEM192, TMEM250, TMEM254, TMEM40, TMEM41B, TMEM59, TMEM68, TMEM87A, TMEM91, TMSB10, TMTC1, TMTC3, TNFAIP2, TNFRSF10B, TNPO1, TNPO3, TNRC6A, TOM1, TOMM40L, TOMM5, TOMM70, TOPBP1, TOR2A, TP53, TP53INP1, TP53INP2, TPBG, TPI1, TPRG1L, TPT1, TRAPPC14, TRIM14, TRIM23, TRIM28, TRIM44, TRIO, TRIP12, TRRAP, TRUB2, TSEN54, TSHZ2, TSPYL1, TSR1, TTC3, TUBA1B, TUBB3, TUBB4B, TVP23B, TVP23C, TWF1, TWSG1, TXK, TXNDC5, TXNIP, UAP1, UBA1, UBE2D1, UBE2G1, UBE2H, UBE3C, UBL3, UBN1, UBR5, UBXN1, UBXN11, UBXN4, UFM1, UGCG, UGDH, UHRF2, UNC13A, URM1, USE1, USP16, USP25, USP37, USP46, USP5, UTP11, UTP14A, UTP15, UTP4, UTP6, VAMP3, VAPA, VASH1, VCF1, VDR, VEGFC, VIM, VPS33A, VPS35L, VPS41, VWA8, WASL, WDCP, WDFY1, WDFY2, WDR12, WDR17, WDR31, WDR74, WDR75, WDR82, WEE1, WNK1, WNT5A, WNT9B, XIAP, XKR4, XPO1, XPO5, XPO7, XPOT, YBX3, YIPF4, YME1L1, YRDC, YWHAB, YWHAE, YWHAZ, ZBTB18, ZBTB20, ZBTB39, ZBTB46, ZBTB8A, ZC3H11A, ZCRB1, ZDHHC20, ZFAND5, ZFHX3, ZFP1, ZFP14, ZFP36, ZFP36L1, ZFP36L2, ZFPL1, ZFX, ZFYVE27, ZMYM1, ZMYND11, ZMYND8, ZNF106, ZNF132, ZNF148, ZNF175, ZNF200, ZNF264, ZNF267, ZNF281, ZNF324, ZNF384, ZNF45, ZNF460, ZNF485, ZNF507, ZNF543, ZNF546, ZNF573, ZNF618, ZNF627, ZNF638, ZNF655, ZNF74, ZNF786, ZNF790, ZNF793, ZNF800, ZNF841, ZNRF1, ZSCAN29, ZXDB, ZYG11B
